Paper: PMC4878148 (part 2 of 2)
Gene lists read by software from the paper's tables and supplementary files (Rummagene). Names were converted to human gene symbols, whatever the organism studied; row order is not kept.

Column: NIHMS710492-supplement-supp_tables.xlsx-Supplementary_Table_6-Supplementary_Table_6_Frequently_Altered_Genes_in_KRAS_WT_metastatic_CRC
Caption: 137 CRCs from liver metastases that were KRAS wild-type as determined by Sanger sequencing (**Supplementary Table 1**)
Genes (32): ABCA13 ADGRL3 APC CDH9 CNTNAP4 COL11A1 CYP7B1 FAT4 FBXW7 KIF2B LRP1B MAGEC1 NALCN NME8 NRAS OR4K13 PAPPA2 PCDH17 PIK3CA RIMS2 SDK1 SFMBT2 SMAD4 SOX9 SPTA1 SYNE1 TCF7L2 TP53 TTN ZFHX4 ZFP36L2 ZFPM2

Column: NIHMS710492-supplement-supp_tables.xlsx-Supplementary_Table_7-Supplementary_Table_7_Integration_of_Somatic_Alterations_with_Tumorgraft_Response_to_anti-EGFR_Blockade
Caption: 137 CRCs from liver metastases that were KRAS wild-type as determined by Sanger sequencing (**Supplementary Table 1**)
Genes (240): AASS ABCA12 ABCA13 ABCA6 ADAMTS10 ADAMTS12 ADAMTS2 ADAMTS20 ADAMTS5 ADCK5 ADGRL2 ADGRL3 ADGRV1 AHNAK ANK2 ANKRD11 APC APOB ARFGEF2 ASCC3 ASTN1 ASXL1 ATM ATP10A BACH2 BAHCC1 BCL9L BIRC6 BRCA2 CACNA1G CCDC141 CD163 CDH10 CDH18 CDH2 CDH22 CDH4 CDH9 CDX2 CELSR3 CHD6 CHST2 CNTN1 CNTNAP2 CNTNAP4 COL11A1 COL12A1 COL14A1 COL22A1 COL5A1 COL6A1 COL6A3 COL6A6 COX6C CPLANE1 CSMD1 CSMD2 CSMD3 CYP7B1 DCDC1 DCLK1 DLG2 DMD DNAH11 DNAH17 DNAH5 DNAH7 DNAH8 DNAH9 DOCK2 DPP10 DSCAM DST DYNC2H1 EPHA3 EPHA5 ERBB2 EVC2 FAT3 FAT4 FBN1 FBN2 FBN3 FBXW7 FGFR1 FLT4 FNDC1 GLI3 GNAS GRIA1 GRM7 HCK HECW1 HMCN1 HTR5A HYDIN IRS2 IRS4 ITIH5 JPH2 KCNQ3 KCNQ5 KCNT2 KIAA1549 KIAA1671 KIAA1755 KIF1A KIF2B KMT2C LAMA5 LRP1B LRP2 LRRIQ1 LRRK2 MAFB MAGEC1 MAGEC3 MAN2B1 MAP2 MED13 MEFV MET MPDZ MROH2B MTCL2 MTOR MTUS2 MUC16 MXRA5 MYH7 MYH7B MYLK2 MYO16 MYO18B MYO3A MYO5A NALCN NAV3 NBEA NBN NEB NME8 NRAS NRBP2 NRXN1 NSD3 NTRK3 NYAP2 OBSCN OTOF PAPPA2 PCDH10 PCDH15 PCDH17 PCDH7 PCDH9 PCLO PCSK5 PDZD2 PDZRN4 PEG3 PHEX PIK3CA PKHD1 PKHD1L1 PLAG1 PLEC PPFIA2 PREX2 PRKDC PTK6 PTPRS PTPRT PTPRZ1 RECQL4 RELN RIMS2 ROBO1 ROBO2 ROS1 RTEL1 RYR1 RYR2 RYR3 SACS SALL1 SCN10A SCN9A SDK1 SDK2 SESTD1 SFMBT2 SGK2 SLIT3 SLITRK4 SLITRK5 SMAD4 SORCS1 SOX9 SPEG SPTA1 SRC SRMS SS18L1 STK4 SYNE1 TAF1L TANC2 TCF7L2 TENM1 TENM2 TENM4 THSD7A TNS1 TOP1 TP53 TPO TRHDE TRPS1 TRRAP TTN UNC13C UNC80 USH2A VCAN WDFY4 WDR17 WDR87 XIRP2 XKR7 YWHAB ZFHX4 ZFP36L2 ZFP64 ZFPM2 ZNF536 ZNF804B ZNF831 ZNFX1 ZP4

Column: NIHMS710492-supplement-supp_tables.xlsx-Supplementary_Table_8-Supplementary_Table_8_Tumorgraft_Therapeutic_Analyses_for_Genes_with_Potential_Clinical_Actionability
Caption: 137 CRCs from liver metastases that were KRAS wild-type as determined by Sanger sequencing (**Supplementary Table 1**)
Genes (57): AKT1 AKT2 ARID1A ATRX AURKA BRAF BRCA1 BRCA2 BTK CCND1 CSF1R EGFR ERBB2 ERBB3 ERBB4 ERCC1 ESR1 FGFR1 FGFR3 FLT3 FLT4 GNA11 GPC3 HRAS IGF1R JAK1 KDR KIT MAP2K1 MET MSH2 MTOR MYC NOTCH1 NOTCH2 NOTCH3 NOTCH4 NRAS NTRK1 PALB2 PDGFRA PDGFRB PIK3CA PIK3R1 PTCH1 PTEN RAF1 RET RNF43 ROS1 SMO SRC TOP1 TP53 TSC2 TYMS WT1

Column: NIHMS710492-supplement-supp_tables.xlsx-Supplementary_Table_9-Supplementary_Table_9_Summary_of_Genes_Analyzed_Using_Targeted_Cancer_Gene_Sequencing
Caption: 137 CRCs from liver metastases that were KRAS wild-type as determined by Sanger sequencing (**Supplementary Table 1**)
Genes (20): ABCA12 ABL1 AKT1 AKT2 AKT3 ALK ANK2 APC AR ARID1A ARID1B ASXL1 ATM ATRX AURKA BAP1 BCR BRAF BRCA1 BRCA2

Column: NIHMS710492-supplement-supp_tables.xlsx-Supplementary_Table_9-Unnamed_1
Caption: 137 CRCs from liver metastases that were KRAS wild-type as determined by Sanger sequencing (**Supplementary Table 1**)
Genes (20): CBL CCND1 CCNE1 CDH1 CDK4 CDK6 CDKN2A CEBPA CELSR3 CNTLN CREBBP CSMD1 CTNNB1 CTNNBL1 CYP1A2 CYP2C19 CYP2C9 CYP2D6 DAXX DLG2

Column: NIHMS710492-supplement-supp_tables.xlsx-Supplementary_Table_9-Unnamed_2
Caption: 137 CRCs from liver metastases that were KRAS wild-type as determined by Sanger sequencing (**Supplementary Table 1**)
Genes (20): AMER1 DNAH9 DNMT3A DPYD EGFR ERBB2 ERBB3 ERBB4 ERCC1 ETV1 ETV4 ETV5 ETV6 EWSR1 EZH2 FBXW7 FGFR1 FGFR2 FGFR3 FGFR4

Column: NIHMS710492-supplement-supp_tables.xlsx-Supplementary_Table_9-Unnamed_3
Caption: 137 CRCs from liver metastases that were KRAS wild-type as determined by Sanger sequencing (**Supplementary Table 1**)
Genes (20): ADGRV1 FLT1 FLT3 FOXL2 G6PD GATA1 GATA2 GNA11 GNAQ GNAS GRIA1 GRM5 HNF1A HRAS IDH1 IDH2 IGF1R IGF2 IGF2R IKZF1

Column: NIHMS710492-supplement-supp_tables.xlsx-Supplementary_Table_9-Unnamed_4
Caption: 137 CRCs from liver metastases that were KRAS wild-type as determined by Sanger sequencing (**Supplementary Table 1**)
Genes (20): IRS2 JAK1 JAK2 JAK3 KDR KIT KMT2A KRAS LAMA5 MAGEC1 MAML1 MAP2K1 MAPK1 MDM2 MDM4 MED12 MEN1 MET MLH1 MPL

Column: NIHMS710492-supplement-supp_tables.xlsx-Supplementary_Table_9-Unnamed_5
Caption: 137 CRCs from liver metastases that were KRAS wild-type as determined by Sanger sequencing (**Supplementary Table 1**)
Genes (20): MSH2 MSH6 MTHFR MTOR MYBL2 MYC MYCN MYD88 MYO15A NAV3 NF1 NF2 NOTCH1 NOTCH2 NOTCH3 NOTCH4 NPM1 NRAS PALB2 PAX5

Column: NIHMS710492-supplement-supp_tables.xlsx-Supplementary_Table_9-Unnamed_6
Caption: 137 CRCs from liver metastases that were KRAS wild-type as determined by Sanger sequencing (**Supplementary Table 1**)
Genes (20): PBRM1 PCLO PDGFRA PDGFRB PIK3CA PIK3R1 PMS2 POLH PTCH1 PTEN PTPN11 RAF1 RARA RB1 RECQL4 RET RNF43 ROS1 RUNX1 RYR1

Column: NIHMS710492-supplement-supp_tables.xlsx-Supplementary_Table_9-Unnamed_7
Caption: 137 CRCs from liver metastases that were KRAS wild-type as determined by Sanger sequencing (**Supplementary Table 1**)
Genes (20): SF3B1 SMAD2 SMAD3 SMAD4 SMARCB1 SMO SOX9 SRC STAG2 STK11 TCF7L2 TET2 TGFBR2 TMPRSS2 TNFAIP3 TOP1 TP53 TPMT TSC1 TSC2

Column: NIHMS710492-supplement-supp_tables.xlsx-Supplementary_Table_9-Unnamed_8
Caption: 137 CRCs from liver metastases that were KRAS wild-type as determined by Sanger sequencing (**Supplementary Table 1**)
Genes (10): TSHR TYMS UGT1A1 VCAN VHL VKORC1 WT1 XIRP2 XRCC1 ZFPM2
